Paper: PMC10287556
Source: Rummagene, which extracts columns of genes from supplementary tables. Genes are given as human symbols even where the study used another organism, and not in the table's order.

Column: 41591_2023_2365_MOESM3_ESM.xlsx-Supplementary_Table_13-Unnamed_1
Caption: (percentage of domestic garden, natural environment and green space) (Fig. 2d and Supplementary Table **5**)  Supplementary Tables 2, 5, 9–13 and 15
Genes (35): ARHGAP27, ARL17B, BTRC, CNNM2, CRHR1, CRHR2, DCAF5, DCC, ELOVL3, EXD2, EXD3, GALNT16, GBF1, IFT74, KANSL1, LDHAL6A, LDHC, LRRC19, LRRC37A, MAPT, MSL2, NOLC1, NRXN1, NSF, NT5C2, PCCB, PITX3, PLEKHM1, PPP2R3A, SPPL2C, STAG1, TCF4, TMPO, TRAT1, WNT3

Column: 41591_2023_Article_2365.pdf-8-NRXN1
Genes (7): NSF, PCCB, PLEKHM1, PPP2R3A, SPPL2C, STAG1, TCF4

Column: 41591_2023_Article_2365.pdf-10-Unnamed_2
Genes (6): CRHR1, DCAF5, DCC, EXD2, MAPT, TCF4

Column: 41591_2023_Article_2365.pdf-10-Unnamed_3
Genes (5): EXD3, GBF1, NOLC1, NT5C2, TRAT1
